Gene lists read by software from the paper's tables and supplementary files (Rummagene). Names were converted to human gene symbols, whatever the organism studied; row order is not kept.

Genes (10): IDE IMPA2 PRKAG2 GALE SERPINH1 SLC2A8 MTOR PGP YWHAZ ASNS
Column: 11357_2024_1196_MOESM10_ESM.docx-0-Protein

Paper: PMC11336002
